Paper: PMC11031396 (part 3 of 4)
Gene lists read by software from the paper's tables and supplementary files (Rummagene). Names were converted to human gene symbols, whatever the organism studied; row order is not kept.

Column: 43587_2024_607_MOESM4_ESM.xlsx-smooth_muscle_Y_VS_M-Unnamed_0
Genes (162): ADAMTS1 ADGRF5 ADIRF ANXA1 APOE APOLD1 ARHGDIB ARID5A ARID5B ASAP1 ATP1B3 BCAM BTG2 C12orf75 C1R CAMK2N1 CCDC102B CCL2 CCL8 CCN1 CCN2 CCNH CD36 CD9 CDKN1A CDKN1C CEBPB CEBPD CFD CFH CKB CLU CNN3 COL1A1 COL1A2 COL3A1 COL4A1 COL4A2 COX4I2 CREB5 CREM CSRNP1 CSRP2 CTSC CYCS DCN DDIT4 DES DLC1 DNAJB4 DSTN EIF4A3 ELL2 EMP1 FABP5 FILIP1L FKBP5 FN1 GADD45A GADD45B GADD45G GBP1 GGT5 GLUL GUCY1A2 H1-10 H2AX H2AZ1 H4C3 HERPUD1 HIGD1B HSPA1A HSPA1B ID1 ID4 IFI16 IFIT3 IFITM3 IGFBP2 IRF1 ISG15 ITGA1 KLF2 KLF4 KLF6 LHFPL6 LIMA1 LMCD1 LMNA LY6E MARCKS MDK MEF2C MFAP4 MKNK2 MT1A MT1E MT1M MT1X MT2A MX1 MYH11 MYL12A MYL6 MYL9 NAMPT NR4A2 NRP1 NUPR1 PCDH10 PDK4 PDLIM1 PHLDA2 PIM1 PLN PLTP PPP1CB PPP1R10 PRSS23 RAMP1 RERGL RGCC RGS16 RGS5 RHOB RPS26 RRAD S100A10 S100A4 S100A6 SELENOM SEPTIN4 SEPTIN7 SERPINE1 SERTAD1 SERTAD3 SLC25A4 SLC2A3 SNCG SOD3 SOX4 SPARC SPRY1 SYNPO2 TAGLN TCF4 TCIM THBS1 THY1 TIMP1 TIPARP TM4SF1 TNFRSF12A TOB1 TPM4 TPPP3 TSC22D1 TSC22D3 UACA ZBTB16 ZFAND5 ZNF331

Column: 43587_2024_607_MOESM4_ESM.xlsx-T_Y_VS_M-Unnamed_0
Genes (76): APOE ARL4C ATP1B3 BATF BRD2 CCL20 CCL4 CCL4L2 CD74 CIRBP CKLF CNOT6L CREM CRIP1 CRYBG1 CTSW DDIT4 DUSP1 FOXP1 FYN GADD45B GPR183 HBA2 HBB HSPA1B ICOS IDI1 IFI27 IFI44L IFI6 IFITM2 IRF1 IRF9 ISG15 ISG20 KLRB1 LGALS1 LTB LY6E METRNL MT-ND6 MT1X MT2A NIBAN1 NR3C1 PASK PIK3R1 PRDM1 PRKDC RASGEF1B RBL2 RBM3 RHBDD2 RNF125 RPS26 RUNX3 SARAF SC5D SH2D2A SIRAL2 SNX9 SOCS1 SOCS3 SPARCL1 SRSF2 SRSF5 STAT3 SYTL3 TRAF3IP3 TSC22D3 TUBA4A TUBB2A TUBB4B VSIR WDR74 ZC3HAV1

Column: 43587_2024_607_MOESM4_ESM.xlsx-theca_stroma_Y_VS_M-Unnamed_0
Genes (59): ADAMTS1 ANXA1 ATF3 ATP1B3 BAG3 C7 CCL2 CCN2 CCN5 CEBPD CFD COL1A1 COL1A2 COL6A3 COLEC11 DDIT3 DDIT4 DLK1 DNAJB1 EMP1 GADD45B GLUL GREB1 HBA2 HBB HES1 HSP90AA1 HSPA1A HSPA1B HSPA6 HSPB1 HSPE1 HSPH1 ID1 ID2 ID3 IER2 IER5L IFI27 IFI6 IGFBP3 IGFBP6 IGFBP7 ISG15 KLF10 LUM LY6E MMP2 MT2A PDK4 PLA2G2A RBP1 RPS26 SOCS3 SPRR2F THBS1 TNFRSF12A ZFAND5 ZFP36

Column: 43587_2024_607_MOESM4_ESM.xlsx-endothelial_Y_VS_O-Unnamed_0
Genes (509): ABL2 ACKR1 ACTG1 ADAMTS1 ADAMTS4 ADAMTS9 AFF4 AHSA1 AKAP12 ANGPT2 ANKRD28 ANKRD37 ANXA3 APEX1 APOD APOE APOL6 APOLD1 ARAP2 ARHGAP18 ARHGAP29 ARHGDIB ARHGEF3 ARID4B ARID5A ARID5B ARIH1 ARL13B ARL5B ARRDC3 ATF3 ATP13A3 ATP1A1 ATP1B3 ATP5MJ ATP5MK B3GNT5 BAG3 BATF2 BAZ1A BCL3 BHLHE40 BIRC2 BIRC3 BMP2 BMPR2 BRI3 BTG2 C11orf96 C19orf33 C1orf56 C2CD4A C2CD4B CA4 CALCRL CALR CBR3 CCL14 CCL2 CCL23 CCL8 CCN2 CCND1 CCNL1 CCNT1 CD300LG CD55 CD59 CD74 CD83 CD9 CDKN1A CDKN1C CEBPD CEMIP2 CFD CFLAR CGAS CHD1 CHIC2 CHORDC1 CITED4 CLDN5 CLEC14A CLEC2B CLIC4 CNKSR3 COL1A1 COL1A2 COL3A1 COL6A2 COQ10B COX17 CPEB4 CPVL CPXM2 CREM CRIP1 CRYAB CSF3 CSRNP1 CSRP2 CSTB CTHRC1 CTNNB1 CTSB CTSD CX3CL1 CXCL1 CXCL10 CXCL11 CXCL12 CXCL2 CXCL3 CXCL8 CXCL9 CXCR4 CYBA CYCS CYP1B1 CYSTM1 CYTH1 DCN DCUN1D3 DDX21 DDX3X DEPP1 DLC1 DNAJA1 DNAJA4 DNAJB1 DNAJB4 DNAJB6 DNTTIP2 DRC9 DUSP1 DUSP23 DUSP5 DUSP6 DYNLT3 DYRK3 EDNRB EGFL7 EGLN3 EGR2 EGR3 EIF1 EIF4A3 EIF4G2 ELF1 ELL2 ELOC ELOVL5 EMP1 EMP2 ENG ENPP2 EPAS1 EPHA3 ETS2 EVA1C F8 FAM107A FAM177A1 FAM43A FBLN2 FHL2 FILIP1 FLT1 FMO2 FN1 FNIP2 FOS FOSL1 FOSL2 FOXC1 FTL G0S2 GABARAP GADD45A GADD45B GADD45G GBP1 GBP2 GBP3 GBP4 GCH1 GCNT2 GIMAP4 GJA1 GMFG GNG11 GPBP1 GPIHBP1 GTF2B H1-10 H3-3B H4C3 HAPLN3 HBEGF HELZ2 HERC5 HIF1A HIPK3 HLA-B HLA-DPA1 HLA-DPB1 HLA-DQA1 HLA-DQA2 HLA-DQB1 HLA-DRA HLA-DRB5 HLA-F HMGB1 HNRNPH1 HOXD9 HSP90AA1 HSP90AB1 HSPA1A HSPA1B HSPA2 HSPA6 HSPA8 HSPB1 HSPD1 HSPE1 HSPH1 HTRA1 ICAM1 ICAM4 ID1 ID2 ID3 IER2 IER3 IFI16 IFIH1 IFIT1 IFIT2 IFIT3 IFITM1 IGFBP4 IGFBP7 IL32 IL4R IL6 IL6ST INSIG1 INSR IRF1 IRF7 ISG15 ISG20 ITPKC ITPR2 JMJD1C JUN KDM6B KIAA0040 KLF10 KLF2 KLF9 LACTB LAMB1 LAP3 LCN6 LDHA LDHB LDLR LMNA LRG1 LRIG3 LRRC32 LRRC75A LTC4S LXN LY6H MAFF MAGED2 MAP1LC3B MAP3K8 MAPKAPK2 MARCKS MARCKSL1 MAST4 MAT2A MGP MIDEAS MIDN MLKL MMP2 MMRN1 MRPL18 MSN MSX1 MT1A MT1E MT1M MT1X MT2A MTRF1L MX1 MX2 MYC MYO1E NAMPT NANS NDRG1 NEDD9 NES NFATC2 NFE2L2 NFIL3 NFKB1 NFKBIA NHERF2 NNMT NOTCH4 NR2F2 NR4A1 NR4A2 NR4A3 NUFIP2 NUP98 OAS3 OASL OGN OSMR OST4 OTUD4 PALMD PARP14 PDK4 PDLIM1 PEG3 PELI1 PELO PFKFB3 PFN1 PHLDA1 PIM1 PLAUR PLEKHG1 PLEKHO2 PLPP3 PNP PNPLA8 PNRC1 PODXL PPA1 PPIB PPP1CB PPP1R14A PPP1R15A PPP1R15B PRDM1 PRNP PROX1 PRSS23 PTGS2 PTTG1IP RAB21 RAB5A RACK1 RAMP3 RAP1B RBM8A RBP1 RBP7 RCAN1 REL RGS16 RGS3 RIGI RIPK2 RLIM RND1 RND3 RNF122 RNF19B RNF7 RPL34 RPL36A RPL39 RPL41 RPL6 RPLP0 RPS10 RPS15A RPS3A RPS6KA3 RPS8 RRAD RRAGA RSAD2 RYBP S100A11 S100A6 SAMD4A SAP30 SAT1 SAT2 SAV1 SDCBP SELE SEPTIN7 SERF2 SERPINB1 SERPING1 SERTAD1 SESN3 SFRP1 SH3BP5 SLC25A25 SLC2A3 SLC30A7 SLC39A14 SLCO2B1 SMAD1 SNRK SNRPD2 SOCS2 SOCS3 SOD2 SOX17 SOX18 SOX4 SOX7 SPAG9 SPARC SPATA13 SPRY1 SQSTM1 SRGN SSH1 SSR2 STC1 STING1 STIP1 STMN1 STOM STX11 STX12 SWAP70 SYNE1 SYNE2 SYNJ2 TACC1 TAF7 TAMALIN TAP1 TBC1D9 TCEAL4 TCEAL9 TCHH TCIM TCP1 TFPI2 TGM2 THBD THSD4 TIFA TIMP3 TIPARP TM4SF1 TMEM258 TMEM70 TMTC1 TNFAIP2 TNFAIP3 TNFSF9 TOP1 TPM3 TRIB1 TRIM22 TRIM25 TRIM38 TSC22D1 TSC22D2 TSPAN4 TUBA1A TUBB TXN TXNIP UACA UAP1 UBA6 UBC UBE2D3 UBR1 UGCG UPP1 UQCR10 USP12 USP53 VCAM1 VMP1 WARS1 YBX3 YPEL2 YPEL3 ZBTB10 ZC3HAV1 ZFAND2A ZFAND5 ZNF217 ZNF267 ZNF331 ZNFX1

Column: 43587_2024_607_MOESM4_ESM.xlsx-granulosa_Y_VS_O-Unnamed_0
Genes (1180): A2M AASDHPPT ABRACL ACAA2 ACADVL ACP1 ACSL4 ACSM3 ACTA2 ACTB ACTG1 ACTR3 ADAMTS1 ADAMTS4 ADGRG1 ADH5 ADIRF ADNP ADRM1 AHCYL1 AHI1 AHNAK AKAP12 AKAP9 ALDH1A1 ALDH9A1 ALG13 AMD1 AMH AMHR2 AMOTL2 ANAPC11 ANG ANKRD37 ANP32A ANXA1 ANXA6 AP1AR AP1S1 AP2M1 AP2S1 APEX1 APMAP APOA1 APOBEC3C APOC1 APOE APRT ARC AREG ARF3 ARF5 ARG2 ARHGAP18 ARID5A ARID5B ARL13B ARL2BP ARL4D ARL6IP1 ARPC1A ARPC1B ARPC2 ARPC3 ARPC5 ARPC5L ARRDC3 ASPM ATF3 ATG3 ATOX1 ATP1A1 ATP1B3 ATP5F1A ATP5F1B ATP5F1C ATP5F1E ATP5IF1 ATP5MC1 ATP5MC2 ATP5MC3 ATP5ME ATP5MF ATP5MJ ATP5MK ATP5PB ATP5PF ATP6V0B ATP6V0E1 ATP6V1F ATP6V1G1 ATRX ATXN10 AURKA AURKAIP1 AVPI1 B4GALT1 BAG3 BAMBI BANF1 BAX BBLN BCAM BCAS2 BCAT1 BCLAF1 BEX1 BEX3 BEX4 BHLHE40 BMPR2 BOD1 BOLA3 BRD7 BSG BST2 BTF3L4 BTG2 BTG3 BUB1 C11orf96 C12orf57 C1QBP C1R C1orf56 C6orf62 C7 CALM1 CALM2 CALM3 CALR CAMK2N1 CAMTA1 CAP1 CAPNS1 CAPZA1 CAPZB CASP6 CBX3 CCAR1 CCDC124 CCDC34 CCDC69 CCDC90B CCL14 CCL2 CCN1 CCN2 CCN5 CCNB1 CCND2 CCNH CCT2 CCT3 CCT5 CCT6A CCT7 CCT8 CD151 CD320 CD47 CD59 CD63 CD74 CD99 CDC20 CDC40 CDC42 CDH2 CDH3 CDK1 CDK2AP1 CDKN1A CDV3 CEBPB CEBPD CELF2 CENPF CFH CFI CFL1 CFLAR CHCHD1 CHCHD10 CHD1 CHD9 CHGB CHL1 CHMP1B CIAO2B CIRBP CITED2 CKAP2 CKAP4 CKB CKS2 CLDN5 CLEC2B CLIC1 CLNS1A CLSTN2 CLU CMTM3 CMTM6 CMTM8 CMYA5 CNPY2 COA3 COL12A1 COL15A1 COL18A1 COL1A1 COL1A2 COL3A1 COL4A1 COL4A2 COL4A4 COL6A3 COMMD4 COMMD6 COMT COPE COPZ1 COTL1 COX16 COX5A COX5B COX6A1 COX6B1 COX7A2 COXFA4 CPNE1 CREM CRHBP CRIM1 CRISPLD2 CSRNP1 CSTB CTH CTNNB1 CTSA CTSB CTSC CTSL CTTN CUEDC2 CXXC5 CYBA CYBRD1 CYC1 CYCS CYP11A1 CYSTM1 DAAM1 DAB2 DAG1 DAPL1 DBI DBN1 DCAF7 DCN DDB1 DDIT4 DDX21 DDX24 DDX3X DDX52 DENR DGUOK DHCR24 DHH DHRS2 DHRS7 DIRAS3 DMAC1 DNAJA1 DNAJB1 DNAJB9 DNAJC7 DNAJC8 DNPH1 DPF3 DPH3 DPP7 DPYSL3 DRC9 DSE DSP DTYMK DUSP1 DUSP2 DUSP6 DUT DYNLL1 DYNLRB1 DYNLT1 EAPP ECEL1 ECH1 ECHS1 ECI2 EEF1B2 EGR3 EGR4 EI24 EIF1 EIF1B EIF3E EIF4A3 EIF4B EIF4E EIF4EBP1 EIF5A ELK1 ELL2 ELOB ELOC EML5 EMP1 EMP3 EMX2 ENAH ENC1 ENDOD1 ENO1 EPCAM EPDR1 EPHX1 EPN1 EPS8 ERG28 ERH ERI3 ERRFI1 ESYT2 ETS2 EXT1 FABP5 FAM111A FAM204A FAM32A FAM78A FAU FDPS FDX1 FDXR FEZ2 FGFR1 FHL2 FHOD3 FIBP FKBP1A FKBP3 FKBP9 FLNA FMOD FNDC4 FOS FOSB FOXC1 FOXL2 FOXP1 FRMD4B FSCN1 FST FUNDC1 FXYD1 G3BP2 GABARAPL1 GADD45A GADD45B GADD45GIP1 GALNT1 GAPDH GAS6 GATA4 GATM GBP2 GCC2 GCLM GDI2 GEM GFUS GJA1 GLUL GNAI1 GNAI2 GNG11 GNG4 GNG5 GPRC5A GPX3 GRB14 GREM1 GRHPR GRIK1 GRN GSDMD GSR GSS GSTA1 GSTA4 GSTM3 GSTM5 GSTP1 GTF2B GTF2H5 GTF3C6 GUCY1A2 GYPC H2AC25 H3-3A H3-3B H4C3 HACD3 HADHB HAS1 HDAC2 HDDC2 HDHD3 HERC2 HES1 HEXIM1 HEY2 HIC1 HIF1A HIGD2A HINT1 HIPK3 HLA-A HLA-C HLA-DPA1 HLA-DPB1 HLA-DRA HLA-DRB1 HLA-E HLTF HMG20B HMGB1 HMGB2 HMGB3 HMGN1 HMOX1 HNRNPD HNRNPH3 HNRNPK HOMER1 HOMER3 HOPX HS3ST1 HS6ST1 HSBP1 HSD17B1 HSDL2 HSP90AA1 HSP90AB1 HSP90B1 HSPA1A HSPA1B HSPA5 HSPA6 HSPB1 HSPE1 HSPG2 HSPH1 HTRA1 HUWE1 HYAL2 IAH1 ICAM1 ID2 ID3 IDH1 IDS IER2 IER5L IFI16 IFI27 IFI27L1 IFI35 IFITM1 IGFBP2 IGFBP4 IGFBP5 IGFBP6 IGFBP7 IHH IK IL1R1 ILF2 IMMT IMP3 IMPDH2 INHA INHBB INSL3 IP6K2 IRF1 ISCU ISG15 ISG20 ISLR ISYNA1 ITGA6 ITGB1 ITM2A ITM2B IVNS1ABP JCAD JPT1 JTB JUN JUND KCTD12 KCTD20 KDM5A KDM6B KIF21A KLF2 KLF6 KLF9 KLHL24 KPNA2 KPNB1 KRT18 KRT8 KTN1 LAMA1 LAMB1 LAMC1 LAMP5 LAMTOR2 LAPTM4A LAPTM4B LARS1 LCMT1 LDHA LDHB LEPROTL1 LGALS1 LGALS3 LGALS3BP LIMS1 LIMS2 LIPH LITAF LLPH LMBR1L LMNA LPIN2 LPL LRAT LRP1 LRRC75A LRRC8C LSM12 LSM2 LSM3 LSM4 LSM5 LSM7 LTAP1 LTBP4 LUC7L3 LUM LY6E MACROH2A1 MACROH2A2 MAFF MAGED1 MAGED2 MALSU1 MANF MAP1LC3B MAP4K4 MARCKS MARCKSL1 MARK3 MAZ MCM5 MDH1 MDH2 ME2 MED13L METAP2 MEX3B MFAP2 MFAP4 MGARP MGST2 MGST3 MICOS10 MICOS13 MIDN MIF MIS18BP1 MLF1 MLF2 MMP2 MPC2 MRPL12 MRPL13 MRPL14 MRPL16 MRPL17 MRPL22 MRPL4 MRPL42 MRPL51 MRPL52 MRPL57 MRPS10 MRPS12 MRPS21 MRPS23 MRPS26 MRPS34 MRPS6 MRPS7 MSH6 MSMO1 MT-ND3 MT1E MT2A MTCH1 MTIF3 MXRA8 MYADM MYC MYDGF MYH9 MYL12A MYL12B MYL6 MYL7 MYL9 MYO10 MYO1B MYO6 NAA38 NACA NAMPT NAP1L4 NAV2 NBL1 NDFIP1 NDP NDRG1 NDUFA1 NDUFA11 NDUFA12 NDUFA2 NDUFA3 NDUFA7 NDUFA8 NDUFAB1 NDUFB10 NDUFB11 NDUFB2 NDUFB3 NDUFB5 NDUFB8 NDUFB9 NDUFC1 NDUFC2 NDUFS3 NDUFS5 NDUFS6 NDUFS8 NDUFV2 NEDD8 NEIL1 NENF NEXN NFE2L2 NFIL3 NFKBIA NHP2 NICOL1 NKTR NME1 NME4 NONO NOP10 NOP53 NOSTRIN NPM1 NR4A1 NR4A2 NR4A3 NR5A2 NREP NRK NRP1 NRP2 NSG1 NUCKS1 NUP214 NUSAP1 OLA1 OPN3 ORMDL1 OSGIN2 OSTC P3H2 P4HB PA2G4 PAFAH1B3 PALM2AKAP2 PAM16 PARK7 PARP1 PCBP1 PCBP2 PCLAF PDCD4 PDCD5 PDCD6 PDE10A PDGFA PDGFC PDGFRL PDHB PDIA3 PDIA6 PDLIM1 PDLIM3 PEG10 PET100 PFDN5 PFN1 PGAM1 PGK1 PGM1 PGM2 PGP PGRMC1 PHACTR2 PHB1 PHEX PHF6 PHLDA1 PHPT1 PIM1 PIM3 PKM PKN1 PLA2G12A PLAAT3 PLAT PLAUR PLD3 PLEKHJ1 PLIN3 PLP1 PLS3 PLSCR1 PLXDC2 PNPLA8 PNRC1 POLDIP2 POLR2E POLR2I POLR2J POLR2L POMP PON2 POR PPA1 PPARG PPCS PPHLN1 PPIA PPIB PPIC PPIF PPIL4 PPM1G PPP1CA PPP1R12A PPP1R12B PPP1R13L PPP1R14A PPP1R14B PPP1R1A PPP1R7 PPP4C PRAME PRDX2 PRDX3 PRDX4 PRDX6 PRELID1 PRELP PRKAR2B PRKDC PRMT1 PRNP PRPF31 PRPF40A PRPSAP1 PRR15 PRSS23 PRXL2A PSMA1 PSMA2 PSMA3 PSMA4 PSMA5 PSMA6 PSMA7 PSMB1 PSMB2 PSMB3 PSMB5 PSMB6 PSMB7 PSMC1 PSMC3 PSMD13 PSMD14 PSMD2 PSMD3 PSMD7 PSMD8 PSME2 PTCH2 PTGDS PTOV1 PTRH1 PTRHD1 PTTG1 PTTG1IP PUF60 PWWP3A PWWP3B PYCARD RAB11A RAB18 RAB21 RAB2A RAB5IF RAC1 RAD21 RAD23B RALA RALB RALGAPA2 RALY RAN RANBP1 RARRES2 RASL11A RBM6 RBP1 RBP7 RBX1 RCN2 RDX REEP6 REL REPIN1 REST RGS10 RGS2 RHOB RIGI RIMS4 RNASE4 RNASEH2C RNMT RPAIN RPL10 RPL10A RPL13 RPL13A RPL14 RPL15 RPL17 RPL18 RPL19 RPL21 RPL22 RPL23 RPL23A RPL24 RPL26 RPL26L1 RPL27A RPL30 RPL31 RPL32 RPL34 RPL35A RPL36 RPL36AL RPL37A RPL38 RPL5 RPL7 RPL7L1 RPL8 RPL9 RPLP1 RPLP2 RPN2 RPS11 RPS12 RPS13 RPS16 RPS20 RPS21 RPS23 RPS24 RPS25 RPS26 RPS27 RPS27A RPS27L RPS5 RPS6 RPS8 RPS9 RSF1 RSL24D1 RSRC2 RSRP1 RTRAF RUVBL1 S100A10 S100A13 S100A16 S100A6 S100B SAE1 SAT1 SAT2 SCAF11 SCD SCG5 SCN7A SDHC SEC14L1 SEC31A SELENOH SELENOK SELENOM SEMA6A SEPTIN10 SEPTIN11 SEPTIN7 SERF2 SERPINE2 SERPINF1 SERPING1 SERTAD1 SET SF3B6 SFRP4 SGK1 SH2D4A SH3BGRL3 SH3BP5 SIGLEC11 SINHCAF SLC16A1 SLC25A39 SLC25A5 SLC29A1 SLC5A3 SLC6A6 SLC7A2 SLCO3A1 SLFN11 SLIRP SLU7 SMAD2 SMAD4 SMARCB1 SMARCC1 SMARCE1 SMC3 SMC4 SMDT1 SMS SNRPB SNRPB2 SNRPC SNRPD1 SNRPD3 SNRPE SNRPF SNRPN SNX6 SOD2 SOWAHC SOX4 SPAG7 SPARC SPARCL1 SPCS1 SPINT2 SPRR2F SPTSSA SQLE SRGN SRI SRM SRP14 SRP9 SRPX SRRM1 SRSF10 SRSF11 SRSF2 SRSF5 SRSF9 SSBP1 SSPN SSR4 ST13 ST3GAL4 STAR STC1 STMN1 STMN3 STMP1 STOML2 SULF2 SUMO1 SUMO2 SUPT16H SUPT4H1 SUSD3 SVIL SYAP1 SYNE1 SYNE2 SYNM TAGLN TAGLN2 TANC2 TAX1BP3 TBCB TCAF1 TCEA3 TCEAL8 TDG TES TFPI2 TFRC TGFBR3 TGIF1 THBS1 THRAP3 THUMPD1 THYN1 TIA1 TIMCC TIMM13 TIMM8B TIMP2 TINAGL1 TIPARP TJP1 TLE5 TM7SF2 TM7SF3 TMED10 TMED9 TMEM106C TMEM123 TMEM141 TMEM147 TMEM230 TMEM258 TMEM70 TMEM97 TMSB10 TMSB4X TNFRSF12A TNNI3 TOMM40 TOMM5 TOMM7 TOP2A TP53I3 TPI1 TPM3 TPR TRA2B TRABD2A TRAPPC1 TRAPPC4 TRAPPC5 TRIB1 TRIM24 TRIM69 TRMT112 TSC22D1 TSG101 TSHZ2 TSLIG3A TSPAN3 TSPAN6 TSPAN7 TSPYL2 TST TTC1 TUBA1A TUBA1B TUBA1C TUBB TUFM TXLNG TXN2 TXNDC12 TXNDC17 TXNIP TXNL1 TXNL4A TYMS UAP1 UBE2C UBE2I UBE2M UBL5 UBXN4 UBXN8 UGDH UQCC2 UQCR10 UQCR11 UQCRB UQCRC1 UQCRFS1 UQCRQ UROS USO1 USP48 VCAM1 VCAN VDAC1 VDAC3 VEGFA VMP1 VPS35 VPS4B VWF WASF1 WASF3 WFDC1 WFDC2 WFIKKN2 WIPF3 WNT6 XBP1 XPO1 XRCC5 XRCC6 YAP1 YBX3 YIPF3 YPEL2 YTHDF2 YWHAB YWHAE ZC3H15 ZC3HAV1 ZDBF2 ZFAND5 ZFP36L1 ZKSCAN1 ZNF141 ZNF160 ZNF331 ZNF358 ZNF428 ZNF593 ZNHIT1

Column: 43587_2024_607_MOESM4_ESM.xlsx-monocyte_Y_VS_O-Unnamed_0
Genes (753): ABLIM1 ACAA2 ACADVL ACP5 ACSL1 ACSL3 ACSM3 ACTA2 ACTG1 ACTR10 ADAMTS4 ADI1 AHR AHSA1 AKAP13 ALDH1A1 ALOX5AP ANKRD22 ANKRD37 ANXA11 ANXA2 ANXA4 ANXA6 AP2M1 AP2S1 APEX1 APH1A APLP2 APOBEC3A APOC1 APOD APOE APP AREG ARFGAP3 ARHGDIB ARID5A ARL4C ARL6IP4 ARL6IP5 ARL8B ARPC1A ARPC1B ARPC2 ARPC4 ARRDC3 ASAH1 ATF4 ATF5 ATP13A3 ATP1B3 ATP2B1 ATP5MC3 ATP5MJ ATP6AP2 ATP6V0B ATRX AZIN1 B2M B3GNT5 B4GALT1 BAG3 BAZ1A BCAP31 BCAS2 BCL2 BCL2A1 BCLAF1 BEX3 BHLHE41 BIRC3 BLVRA BLVRB BNIP3L BPTF BRI3 BRK1 BTF3 BTF3L4 BTG1 BTG2 C12orf57 C1QA C1QC C1R C1S C1orf56 C3 C5AR1 C7 CACYBP CALD1 CALHM6 CALM3 CALR CAPG CAPNS1 CAT CAV1 CAVIN1 CCDC66 CCL14 CCL18 CCL2 CCL20 CCL3 CCL3L1 CCL4 CCL4L2 CCL5 CCN1 CCN2 CCND2 CCNI CCR7 CCRL2 CD14 CD151 CD1C CD300E CD36 CD38 CD40 CD44 CD47 CD52 CD59 CD63 CD68 CD74 CD79A CD81 CD83 CD86 CD99 CDC42SE1 CDKN1A CDKN1B CDKN1C CDV3 CENPC CFD CFH CFL1 CFLAR CFP CGAS CH25H CHD9 CHORDC1 CIRBP CKLF CKS2 CLDN11 CLEC10A CLEC2B CLEC4E CLEC9A CLTA CMTM6 CNN3 COL1A1 COL1A2 COL3A1 COL4A1 COL4A2 COL6A1 COL6A2 COL6A3 COMT COQ10B CORO1A COTL1 COX7C COXFA4 COXFA4L3 CPVL CRBN CREG1 CREM CSTA CSTB CTSA CTSB CTSD CTSL CTSS CXCL10 CXCL11 CXCL3 CXCL8 CXCL9 CYP27A1 CYTH1 DAB2 DAD1 DAPP1 DBI DCN DDX17 DDX39A DENND4A DNAJA1 DNAJA4 DNAJB1 DNAJB6 DNASE2 DNMT1 DNTTIP2 DPYSL3 DRAM1 DSE DST DSTN DUSP1 DUSP16 DUSP4 DUSP5 DYNC1I2 EDEM1 EGR1 EHD1 EID1 EIF2AK3 EIF2S3 EIF3E EIF3F EIF3H EIF3M EIF4A3 EIF4E EIF5 ELL2 EMC4 ENG ENPP2 EPHX1 EPSTI1 EREG ERN1 ETF1 ETHE1 ETS2 EVL EZR FABP5 FAM107B FARP2 FBXO6 FCER1A FCGR1A FCGR2A FCGRT FCN1 FFAR2 FHL2 FKBP11 FKBP1A FKBP4 FLRT2 FN1 FNIP2 FOS FOSL2 FOXP1 FTL FUCA1 FXYD5 G0S2 GABARAP GAPDH GAS6 GBP1 GBP2 GBP4 GBP5 GDI2 GEM GIMAP7 GLA GLG1 GLS GLUL GNA13 GNAQ GNB2 GNG11 GPAT3 GPNMB GPR132 GPR183 GPR84 GRN GSAP GSN GSTO1 GTF2F2 GTF2I GYPC H1-2 H3-3B H4C3 HACD3 HADHB HBEGF HCAR2 HCLS1 HEBP1 HERPUD1 HES1 HES4 HIF1A HIGD2A HIVEP1 HLA-A HLA-B HLA-C HLA-DOA HLA-DPB1 HLA-DQA1 HLA-DQA2 HLA-DQB1 HLA-DRA HLA-DRB5 HLA-E HLA-F HMGA1 HMOX1 HNRNPA1 HNRNPH1 HOMER1 HSP90AA1 HSP90AB1 HSP90B1 HSPA1A HSPA1B HSPA4 HSPA6 HSPA8 HSPB1 HSPD1 HSPE1 HSPH1 HTRA1 IAH1 ICAM1 ID1 ID2 ID3 IDH1 IDO1 IER2 IFIH1 IFIT2 IFITM1 IGFBP2 IGFBP4 IGFBP5 IGFBP7 IGSF6 IL10RA IL1B IL1RN IL32 IL4R IL6 IMPDH2 INHBA INSIG1 INSR IRAK2 IRF1 IRF8 ISG15 ISG20 ITGAX ITGB1 ITM2A ITM2C IVNS1ABP JCHAIN JUN JUNB KANK2 KDELR1 KDELR2 KDM6B KIF1B KLF6 KLF9 KMT2E KXD1 LAP3 LARP7 LCP2 LDAF1 LDHA LDHB LEPROT LGALS1 LGALS2 LGALS3 LGMN LIMA1 LIPA LITAF LMNA LPCAT2 LRP1 LRRC75A LTA4H LTB LTBP4 LTC4S LUM LY6E LYZ MACF1 MACROH2A1 MAF1 MAFF MAP2K3 MAP4K4 MAPK6 MARCKSL1 MAT2A MCL1 MCOLN1 MDH1 MDK MDM4 MEAF6 MEF2A MGAT1 MGP MGST2 MGST3 MIF MIS18BP1 MMP2 MNDA MPDU1 MRPL18 MRPS18B MS4A4A MT-CYB MT-ND3 MT-ND6 MT1E MT2A MTHFD2 MTIF3 MXD1 MYLK MZB1 N4BP2L2 NACA NAF1 NAMPT NAP1L1 NAP1L4 NAPRT NBPF14 NCOA4 NDUFA11 NDUFB3 NEDD8 NENF NFAT5 NFIB NFIC NFKB1 NFKBIE NHERF2 NKG7 NLRP3 NOPCHAP1 NPL NPM1 NR2F2 NR4A3 NRIP1 NRP2 NUCKS1 NUPR1 OAS1 OCIAD1 OGA OGFRL1 OGN OSBPL8 OSM OST4 OTOA OTUD1 OTULIN PAG1 PAK1 PALM2AKAP2 PARK7 PARP14 PCMTD1 PDCD6 PDCD6IP PDE4B PDGFB PEBP1 PEG3 PELI1 PFDN5 PFKFB3 PHB2 PHLDA1 PKM PKN2 PLA2G7 PLAAT3 PLAAT4 PLAC8 PLAU PLAUR PLD3 PLEK PLEKHF2 PLEKHO1 PLTP PMAIP1 PMP22 PNP POLR1F POU2F2 PPA1 PPP1R12B PPP1R14A PRDX3 PRNP PRSS23 PSIP1 PSMB9 PSMC4 PSME2 PSMG2 PTGER4 PTMS PTPN1 PTPN6 RAB11FIP1 RAB13 RACK1 RANBP2 RAPGEF2 RARRES1 RARRES2 RASSF5 RBBP4 RBBP8 RBM12 RBM6 RBMS1 RBP1 RBP7 RCAN1 RCN1 RDX REL RETN REXO2 RFC1 RGS10 RGS2 RHEB RHOC RIPK2 RNASE4 RNF13 RNF144B RNF145 RNH1 RNPEP RPL11 RPL12 RPL24 RPL27A RPL29 RPL3 RPL34 RPL35A RPL41 RPL5 RPL6 RPL7A RPL8 RPS13 RPS15A RPS24 RPS27A RPS28 RPS3 RPS3A RPS4X RPS5 RPS7 RPS8 RPSA RRAGA RRAS RSRP1 RTRAF RYBP S100A10 S100A12 S100A4 S100A8 SAP30L SAT1 SDC3 SDS SEC11C SELENOK SELENOS SEPTIN7 SERPINB1 SERPINB9 SERPINE2 SERPINF1 SETX SF3B6 SH2B3 SH3BGRL SH3BGRL3 SHISA5 SLAMF7 SLC1A5 SLC25A19 SLC25A44 SLC40A1 SLC43A2 SLC7A5 SLC7A7 SMCHD1 SNN SNRPD2 SNX2 SOD2 SOX4 SPAG9 SPARC SPARCL1 SPG21 SPP1 SPTBN1 SQSTM1 SRGN SRP9 SRSF7 SSB SSR2 SSR4 ST13 ST8SIA4 STAT1 STIP1 STK4 STMN1 STX4 SUMO2 SVIL SYAP1 SYNE2 TACC1 TAGLN TALDO1 TANK TAP1 TCEAL4 TCEAL9 TCF21 TCP1 TENT4B TET2 TFEC TFRC TGFB1 THBD TIMP1 TIMP2 TIMP3 TKT TLNRD1 TMBIM4 TMED4 TMEM107 TMEM126B TMEM14B TMEM98 TNF TNFAIP2 TNFAIP3 TNFAIP8 TNFRSF1B TNRC6B TOP1 TOR3A TPI1 TPM1 TPM2 TPM4 TPRA1 TRAF1 TREM2 TSPAN4 TTC3 TUBA1B TXN TXNDC17 TXNDC5 TXNIP UBAC1 UBB UBC UBE2A UBE2R2 UFC1 UGP2 UHMK1 UQCR10 UQCR11 USP10 VAMP2 VAMP5 VAT1 VCAN VEGFA VIM VMO1 VSIG4 VWF WARS1 WASF2 WDR83OS WSB1 WWP1 WWTR1 YBX1 YPEL5 YWHAB ZC3HAV1 ZFAND2A ZFP36L1 ZFP36L2 ZFYVE16 ZNF267 ZRANB2

Column: 43587_2024_607_MOESM4_ESM.xlsx-NK_Y_VS_O-Unnamed_0
Genes (419): ABCF1 ACAP1 ACTB ACTG1 ADAMTS1 ADAMTS4 ADGRE5 ADIRF ADSS2 AGO2 AGTRAP AHSA1 AKAP13 ALOX5AP ANKRD12 ANXA1 AOAH APBB1IP APOE APOL6 AREG ARF4 ARHGAP18 ARID4B ARID5B ARIH1 ARRDC3 ATF3 ATP1B3 ATP2B1 ATP5PF AZIN1 BAG3 BAZ1A BHLHE40 BICDL1 BIN2 BIRC2 BIRC3 BTG2 C11orf96 C1S C1orf56 C7 CACYBP CALM1 CCL2 CCL3 CCL3L1 CCL4 CCL4L2 CCL5 CCND2 CCND3 CCR7 CCT2 CCT4 CCT5 CCT6A CD160 CD247 CD27 CD44 CD55 CD63 CD69 CD7 CD81 CDC42SE2 CDKN1A CDV3 CENPF CFD CFH CFL1 CHD1 CHMP1B CHORDC1 CITED2 CKLF CNOT6L COL1A1 COL1A2 COL3A1 CORO1A CREM CRIP1 CRISPLD2 CRYAB CRYBG1 CTSD CXCR4 CXCR6 CYBA CYTH1 DAD1 DCN DDX21 DENND4A DESI1 DNAJA4 DNAJB1 DNAJB6 DOK2 DUSP1 DUSP2 DUSP4 DYNLRB1 EFHD2 EGR1 EIF1AX EIF2S2 EIF3J EIF4A3 EIF5 ELL2 ELOVL5 EML4 EPSTI1 ESYT2 ETF1 EVL EZR FAM107B FAM177A1 FBXO34 FCER1G FCGR3A FCMR FGFR1OP2 FHL2 FKBP4 FLNA FN1 FNBP1 FOS FOSL2 FRMD4B FTH1 FTL FUS FXR1 FYB1 FYN G3BP2 GBP1 GBP2 GBP4 GBP5 GEM GGA2 GNAI3 GNG2 GNL3 GOLT1B GPBP1 GPCPD1 GPR183 GRK6 GSPT1 GSTP1 GYPC GZMA GZMB GZMH GZMK GZMM H1-2 H2AC20 H2AC6 H2AX H4C3 HCST HERC5 HES4 HLA-DQA2 HLA-DRB5 HMGB2 HNRNPC HNRNPU HOPX HSP90AA1 HSP90AB1 HSPA1A HSPA1B HSPA4 HSPA6 HSPA8 HSPA9 HSPB1 HSPD1 HSPE1 HSPH1 HTRA1 ID1 ID3 IFI27 IFI44L IFI6 IFIT2 IFIT3 IFITM1 IGFBP2 IL21R IL7R INSIG1 INTS6 ISCA1 ISG15 ISG20 ITGB1 ITM2B JMJD1C JMY JOSD1 JUN JUNB JUND KCTD20 KLF2 KLRF1 KPNA2 KRTCAP2 LCK LDHA LITAF LMNA LRRFIP1 LSP1 LTB MAF MAP3K8 MAPRE2 MARCKSL1 MAT2A MATK MBP MCL1 MDK METRNL MIF MKNK2 MRPL18 MT-CYB MT-ND3 MT1A MT1M MT1X MTCH1 MUSTN1 MXD4 MYH11 MYL12A MYL9 N4BP1 NAA50 NAMPT NANS NCOR2 NEU1 NFKB1 NFKB2 NFKBIA NIBAN1 NOP56 NOP58 NR3C1 NR4A2 NR4A3 NSD3 NUCKS1 NUDC NUDT4 NUP98 OASL OAZ1 ODC1 OGN OPTN ORAI1 OTULIN P2RY8 PABPC1 PAPOLA PBXIP1 PDCD4 PDCL3 PDE4B PDLIM2 PEG3 PGAP1 PGK1 PHF20L1 PLEKHA2 PLIN2 PMEPA1 PPP1CB PRF1 PRKX PRNP PSME2 PTGES3 PYHIN1 RAB11FIP1 RAB8B RAB9A RAN RANBP2 RAP2B RARRES2 RBP1 RCOR1 REL RELB RGCC RGS1 RHOC RILPL2 RNF125 RNF149 RNF19A RNF213 RPL22L1 RPL27A RPL31 RPL36AL RPS26 RPS3A S100A10 S100A11 S1PR4 SAR1B SAT1 SATB1 SELENOK SELENOP SERBP1 SERP1 SERPINB1 SERPINB9 SERPINE2 SIK3 SIT1 SKI SKIL SLBP SLC2A3 SLC38A1 SLC3A2 SLC5A3 SLC7A5 SLF1 SMAP2 SMARCA5 SMCHD1 SOD1 SOD2 SOD3 SOX4 SPARC SPOCK2 SPON2 SQSTM1 SRSF3 STARD7 STAT1 STAT3 STAT5A STIP1 STMN1 STRAP STX11 SUB1 SYAP1 SYTL3 TAGAP TAGLN TAGLN2 TANK TBC1D10C TCEAL4 TCP1 TENT4B TGFB1 THBS1 TM4SF1 TMBIM4 TMEM230 TNFRSF1B TNFSF14 TOP1 TPM4 TRAF3IP3 TRAT1 TSPYL2 TSTD1 TUBA4A TXNIP TYMP TYROBP UAP1 UBB UBE2A UBE2B UBE2H USP36 VAMP2 VIM VMP1 VPS37B YBX3 YIPF5 YPEL3 YPEL5 YWHAZ ZC3HAV1 ZEB2 ZFAND2A ZFP36L2

Column: 43587_2024_607_MOESM4_ESM.xlsx-smooth_muscle_Y_VS_O-Unnamed_0
Genes (471): AASS ACKR3 ACTA2 ACTG1 ADAMTS1 ADAMTS4 ADAMTS5 ADAMTS8 ADAMTS9 ADGRF5 ADIRF ADISSP AHI1 AKAP12 ALDH1A1 ALKAL2 ANGPTL4 ANKRD37 APOE APOLD1 AREG ARHGDIB ARID5A ARIH1 ARL13B ARL5B ARPC5 ARRDC3 ASAP1 ASPN ATF3 ATF4 ATP1B3 ATP5MC2 AVPR1A B2M BAG3 BCAS2 BCL3 BHLHE40 BIRC3 BSG BTBD7 BTG1 C11orf96 C12orf75 C7 CALM1 CAMK2N1 CAV1 CCDC102B CCDC71L CCL2 CCL8 CCN1 CCN2 CCNH CCNL1 CD36 CD59 CD74 CD9 CDC42EP4 CDK2AP2 CDKN1A CDV3 CEBPB CEBPD CFD CFH CH25H CHD1 CHORDC1 CHSY1 CITED2 CKB CLEC11A CLU CNN3 COL1A1 COL1A2 COL3A1 COL6A3 COLEC11 COQ10B COX4I2 COXFA4L2 CREB5 CREM CRIP1 CRISPLD2 CRYAB CSRNP1 CSRP1 CSRP2 CTSC CTSD CTSL CX3CL1 CXCL2 CYBA CYCS DCN DCUN1D3 DDIT4 DDX21 DDX3X DDX5 DEPP1 DES DLC1 DNAJA1 DNAJB1 DNAJB6 DNAJB9 DNAJC27 DNTTIP2 DRC9 DUSP1 DUSP8 DYRK3 EAPP EEF1A1 EFEMP2 EFNA1 EGR3 EIF1 EIF4A3 EIF5 ELL2 ELOC EMP2 ENG EPHX1 EPS8 ERF ESYT2 ETS2 ETV7 EVA1B FABP4 FABP5 FAM177A1 FCGRT FGFR1 FHL2 FILIP1L FLNA FOS FOSL2 FOXC1 FOXP1 FRZB FXYD6 GABARAPL1 GADD45A GADD45B GADD45G GAS6 GBP1 GBP2 GBP4 GCLM GGCX GGT5 GJA4 GLA GLRX GPR4 GPRC5A GTF2B GUCY1A2 GUK1 GYPC H2AZ1 HAPLN3 HAS1 HES1 HES4 HEYL HIGD1B HLA-A HLA-B HLA-C HLA-DMA HLA-DPB1 HLA-DRA HLA-E HLA-F HNRNPU HOPX HSP90AA1 HSP90AB1 HSPA1A HSPA1B HSPA2 HSPA6 HSPA8 HSPB1 HSPB8 HSPD1 HSPE1 HSPH1 HTRA1 ID3 IER3 IER5 IFI16 IFI27 IFI6 IFIT2 IFIT3 IFITM1 IGFBP2 IGFBP7 IL6 IMPDH2 INHBA IRF1 ISG15 ITGA1 ITGA8 ITM2C JMJD6 KCTD20 KDM6B KIAA0040 KLF10 KLF2 KLF4 KLF6 KRT18 LAMA4 LAPTM4B LBH LDHA LDHB LDLR LHFPL6 LIMA1 LITAF LMCD1 LMNA LRRC75A LY6E MAFF MAP1LC3B MAPKAPK2 MARCKS MARCKSL1 MAT2A MDK MEF2C METRNL MIDN MKNK2 MOB2 MSN MT-ND1 MT-ND2 MT-ND3 MT-ND4L MT1A MT1M MT1X MT2A MTRF1L MUSTN1 MYH11 MYL12A MYL12B NAF1 NAMPT NCK2 NDRG2 NFE2L2 NFIL3 NFKBIA NIBAN1 NNMT NOLC1 NR2F1 NR2F2 NR4A1 NR4A2 NR4A3 NRARP NRP1 NUDT4 NUFIP2 NUPR1 NXT1 OAZ2 ODC1 OGN OSTC PCDH10 PDGFA PDK4 PDLIM1 PDLIM3 PEG3 PGAM2 PGAP1 PGLS PHLDA2 PLAT PLAUR PLEKHA4 PLEKHO1 PLSCR1 PLTP PMP22 PNP PNRC1 PPIB PPIL4 PPP1CB PPP1R15A PPP1R15B PPP1R18 PRMT9 PRNP PRSS23 PRXL2C PSME1 PSME2 PTN PTP4A3 RAB21 RAB5A RAC1 RACK1 RAMP1 RASL11A RASSF1 RBM8A RBP1 RCAN1 REL RGS2 RGS5 RHOB RHOQ RIGI RNF122 RPL11 RPL12 RPL13 RPL18A RPL26 RPL28 RPL29 RPL32 RPL34 RPL35A RPL36 RPL36A RPL37 RPL39 RPL5 RPL6 RPL8 RPLP0 RPS10 RPS12 RPS15 RPS15A RPS18 RPS2 RPS26 RPS3 RPS3A RPS4X RPS5 RPS7 RPS8 RPS9 RPSA RRAD RRBP1 RYBP S100A10 S100A4 S100A6 S1PR3 SBSPON SELENOK SELENOM SEMA5A SEPTIN11 SEPTIN4 SEPTIN7 SERPINB1 SERPINE1 SERPINE2 SERTAD1 SKIL SLC25A4 SLC25A6 SLC40A1 SLC4A7 SLC7A2 SLFN11 SNCG SNRPD2 SOD2 SOD3 SORBS2 SOX4 SPARC SPRY1 SQSTM1 SRGN SRSF3 SSR2 STAT1 STING1 STIP1 STOM SYNM TAF7 TAP1 TCEAL4 TCEAL9 TCF4 TCIM TFPI TGFB1I1 TGM2 THBD THBS1 THY1 TIMP1 TIMP3 TIPARP TLE5 TMEM258 TMEM70 TMEM98 TMSB10 TOP1 TPM2 TPPP3 TSPAN4 TSPYL2 TUBA1A TUBA1C TXNIP UACA UAP1 UBB UBE2I UBR1 UPP1 UTRN VDAC1 VMP1 WARS1 WNT6 XBP1 YBX3 YPEL3 YWHAG ZC3HAV1 ZFAND5 ZFHX3 ZFYVE16 ZNF141 ZNF331 ZNF503

Column: 43587_2024_607_MOESM4_ESM.xlsx-T_Y_VS_O-Unnamed_0
Genes (630): ABCF1 ACTB ADAMTS1 ADAMTS4 ADGRE5 ADIRF AHR AHSA1 ALOX5AP ANAPC16 ANKRD12 ANKRD28 ANKRD37 ANP32A ANXA1 APBB1IP APOBEC3G APOE APOL3 APOL6 AREG ARF4 ARID4B ARID5A ARID5B ARL6IP1 ASF1A ATF3 ATF4 ATP1B3 ATP5MC1 ATP5MK ATP5PF ATP6V0D1 ATRAID AZIN1 BAG3 BAX BAZ1A BBX BCL7C BICDL1 BIRC2 BIRC3 BPTF BTG2 BUD31 C11orf96 C12orf57 C1orf56 CACYBP CALM1 CAP1 CCDC93 CCL2 CCL20 CCL4 CCL4L2 CCL5 CCND3 CCNI CCR6 CCR7 CCT2 CCT3 CCT4 CCT5 CCT6A CD2 CD247 CD27 CD28 CD3D CD3E CD3G CD44 CD55 CD63 CD69 CD7 CD81 CD8A CD8B CDC42SE2 CDK17 CDKN1A CDV3 CEBPZ CFAP97 CFL1 CFLAR CHCHD10 CHCHD2 CHD1 CHD2 CHD9 CHMP1B CHORDC1 CITED2 CKLF CLEC2B CMC1 CNOT6L CNPY3 CNTRL COL1A2 COMMD6 CORO1A CREM CRIP1 CRYBG1 CSNK1D CST7 CTH CTNNAL1 CTSC CTSD CXCR4 CXCR6 CYCS CYLD CYSTM1 CYTIP DAD1 DDIT4 DDX17 DDX21 DDX5 DEDD2 DENND4A DESI1 DGCR6L DHRS7 DNAJA1 DNAJA4 DNAJB1 DNAJB6 DNAJB9 DOK2 DPH3 DPM1 DUSP1 DUSP2 DYNLL1 DYNLRB1 DYNLT1 EEF1A1 EEF1B2 EFHD2 EHD1 EID1 EIF1AD EIF1AX EIF2AK2 EIF2S2 EIF3J EIF4A3 EIF4G2 EIF5 ELF1 ELL2 ELOVL5 EML4 EPB41 EPSTI1 ESYT2 ETF1 EVL EZR FAM107B FAM177A1 FAS FBXO34 FBXW7 FCMR FKBP4 FLNA FOS FOSB FOSL2 FRMD4B FTH1 FTL FXR1 FYB1 FYN GABARAP GABARAPL1 GBP1 GBP2 GBP4 GBP5 GGA2 GK GLA GMFG GNA13 GNA15 GNAI2 GNG2 GNL3 GPBP1 GPCPD1 GPN1 GPR183 GPR65 GSPT1 GSTP1 GUK1 GYPC GZMA GZMK GZMM H1-10 H2AC20 H2AZ2 H3C4 H4C3 HAUS3 HCST HDAC1 HECA HES4 HIPK1 HLA-A HLA-DPB1 HLA-E HMGB1 HMGN3 HNRNPU HOPX HSP90AA1 HSP90AB1 HSPA1A HSPA1B HSPA4 HSPA6 HSPA8 HSPA9 HSPB1 HSPD1 HSPE1 HSPH1 ICAM2 ICAM3 ID1 ID2 ID3 IDI1 IFI27 IFI44L IFI6 IFIT2 IFIT3 IFITM1 IFITM3 IFNGR1 IL2RB IL32 IL4R IL6ST INPP4B INTS6 IRF2BP2 ISCA1 ISG15 ISG20 ITGB1 ITM2B ITM2C JAML JMJD1C JMY JOSD1 JPT1 JUNB JUND KAT6A KCTD20 KLF12 KLF2 KLF3 KLRB1 KLRG1 KPNA2 KRAS KRT10 KRTCAP2 LCK LDLR LGALS1 LGALS3 LITAF LMNA LRRFIP1 LSP1 LTB LUZP1 LY9 LYAR LYST MACO1 MAP1LC3B MAP3K2 MAPRE2 MARCKSL1 MATK MBD2 MBP MCL1 ME2 MED29 METRNL METTL5 METTL9 MKNK2 MOB4 MORF4L2 MRPL18 MRPS6 MT-CYB MT-ND3 MT1E MT1F MT1X MT2A MTCH1 MTDH MX1 MYL12A N4BP1 N4BP2L2 NAA16 NAA50 NABP1 NAMPT NANS NBL1 NCF1 NCOR2 NDRG1 NDUFA6 NDUFB10 NDUFB7 NDUFV2 NELL2 NEU1 NFAT5 NFKB1 NFKB2 NFKBIA NIBAN1 NINJ1 NKG7 NME2 NME3 NOP56 NOP58 NR3C1 NR4A2 NSD3 NSUN6 NT5C3A NUCB2 NUCKS1 NUDC NUDT4 NUP98 OASL OAZ1 ODC1 OPTN ORAI1 OTULIN OXSR1 P2RY10 P2RY8 PABPC1 PAF1 PARP14 PASK PBX4 PCF11 PCM1 PCMTD1 PDCD4 PDCL3 PDE4B PDXK PEBP1 PGAP1 PGK1 PGRMC2 PHF20 PHF20L1 PHIP PHYH PIK3R1 PIM3 PIN1 PIP4K2A PKM PKN1 PLAAT4 PLEKHA2 PLEKHB2 PLIN2 PMAIP1 PMEPA1 PNISR PNP PNRC2 POLD4 POLR2A POLR2J3 POLR3GL PPIP5K2 PPP1CB PPP1R12A PRDM1 PRDX1 PRKDC PRKX PRNP PSIP1 PSMA7 PSMB4 PSMB8 PSME2 PTGES3 PTPN4 PYHIN1 RAB11FIP1 RAB9A RABGAP1L RAC2 RAD23A RALA RAN RANBP2 RANGAP1 RAP1A RAP2B RARA RASGEF1B RBL2 RCOR1 RCSD1 REL RELB RESF1 REX1BD RGCC RGS1 RHBDD2 RHOC RHOH RILPL2 RNF125 RNF149 RNF167 RNF19A RNF213 RNF7 RPL27A RPL36AL RPL5 RPS15A RPS17 RPS27L RPS3 RPS3A RPS4X RPS6KA3 RSF1 S100A10 S100A11 S100A4 S1PR1 S1PR4 SAT1 SATB1 SC5D SDF4 SEC14L1 SELENOK SELL SEPTIN7 SERBP1 SERF2 SERINC3 SERP1 SERPINB1 SERPINB9 SESN3 SF1 SH3BGRL3 SIK3 SKI SLBP SLC25A3 SLC2A3 SLC2A4RG SLC39A8 SLC3A2 SLC5A3 SLC7A5 SLF1 SMAD7 SMAP2 SMARCA5 SMCHD1 SMDT1 SNRPD1 SNRPN SNTB2 SNU13 SNX9 SOD1 SOD2 SPAG9 SPARCL1 SPINK2 SPRY1 SPTBN1 SQSTM1 SRGN SRSF2 SRSF3 SRSF9 SSR3 STARD7 STAT1 STAT3 STAT5A STIP1 STK10 STK17A STMN1 STMP1 STX11 SUB1 SUGT1 SUPT5H SYAP1 SYNRG TAGAP TAGLN TAGLN2 TANK TAP1 TBC1D10C TCEAL4 TCP1 TENT5C TES TEX264 TGFB1 THEMIS TLE4 TLE5 TLK1 TMBIM4 TMEM140 TMEM230 TMEM35B TMX4 TNF TNFRSF1B TNFRSF4 TNIP2 TOP1 TP53BP2 TPM3 TPM4 TRAF3IP3 TRAT1 TRIM22 TSC22D2 TSC22D3 TSPO TSPYL2 TUBA4A TUBB2A TUBB4B TUT7 TXLNG TXNIP TYMP UAP1 UBB UBC UBE2A UBE2B UBE2D3 UBE2Q2 UBE2V2 UBXN1 UCP2 UPF2 UPP1 UQCR11 URI1 USP12 USP15 USP36 VAMP2 VDAC1 VIM VMP1 VPS28 VPS37B XAF1 XRCC5 YBX3 YIPF5 YPEL3 YPEL5 YTHDC1 YWHAZ ZBTB38 ZC3H12D ZC3HAV1 ZFAND2A ZFP36L1 ZFP36L2 ZMYND8 ZNF267 ZNF652 ZNRD2
